Gene lists read by software from the paper's tables and supplementary files (Rummagene). Names were converted to human gene symbols, whatever the organism studied; row order is not kept.

Genes (35): AOPEP, ATXN1, CAND2, CASQ2, CAV1, CLIC6, FBXO32, GOSR2, HCN4, HSF2, IKZF3, KCNH2, KCNJ5, KCNN3, KDM1B, MYH7, NAV2, NKX2-5, NME5, NTMT2, PHLDB2, PITX2, PPFIA4, RPL3L, SCN10A, SH3PXD2A, SOX5, SPATS2L, SYNE2, TBX5, TTN, USP34, UST, WIPF1, ZFHX3
Column: fcvm-11-1372107.nxml-Table_2-Gene; Datasheet5.xlsx-AF-gene

Genes (28): ATXN2, BBS9, BMP3, CDKN2A, CXADR, GLI2, GLIS3, HECTD4, HPCAL1, INSR, KCNU1, LPA, MCPH1, MIA3, MRPS6, NAV2, NBEAL1, NOS3, NOVA1, RIOK1, SERTAD2, SFRP1, SOX5, SYNDIG1, TAF1B, TOMM40, TRIB3, TUT7
Column: fcvm-11-1372107.nxml-Table_3-Gene; Datasheet5.xlsx-MI-Gene

Genes (16): CAND2, CASQ2, CLIC6, GOSR2, HSF2, IKZF3, KCNH2, KCNJ5, KDM1B, NAV2, PHLDB2, PPFIA4, SCN10A, SPATS2L, USP34, WIPF1
Column: Datasheet3.xlsx-Recurrent_AF-GWAS_associated_genes_target_genes

Genes (82): ACO2, ANK2, ARHGAP30, ARL8B, ATXN10, BIN2, CAB39, CAP2, CHCHD3, COPS3, CS, CSNK2A1, CUL3, DCAF6, DLAT, DLD, DOCK2, EIF2S1, EPM2A, FASTKD2, FH, GDE1, GHITM, GRSF1, HBS1L, HCCS, IMMT, IPO5, IPO7, KPNA3, KPNA4, KPNB1, L2HGDH, LMOD3, LRPPRC, LYRM2, MAP3K20, MCCC2, MMADHC, MRPL3, MTIF2, MYO1F, NARS1, NCOA4, NDUFS1, NNT, OPA1, PAIP1, PCMT1, PDE4DIP, PDHX, PRDX3, PSMD14, PTPN6, RAD23B, RCAN2, RPS6KA1, SDHC, SETD3, SLC25A12, STRAP, SUCLA2, TAX1BP1, TOMM70, TRIP12, UBE2G1, UBE3A, UBR3, UGP2, UQCRC2, USO1, USP13, USP14, USP9X, VAV1, VDAC1, VDAC3, VPS37A, VTA1, VWA8, WAS, YME1L1
Column: Datasheet3.xlsx-Recurrent_AF-Genes_share_between_two_or_more_target_genes_in_the_network_analysis

Genes (14): ATXN1, CAV1, FBXO32, HCN4, KCNN3, NME5, PITX2, RPL3L, SOX5, SYNE2, TBX5, TTN, UST, ZFHX3
Column: Datasheet3.xlsx-Common_AF-GWAS_associated_genes_target_genes

Genes (61): ACAT1, ACBD5, ACY1, ADCY4, AGXT2, AKR1A1, ANK2, ANO5, ASB8, ATP5F1A, ATP5PB, CAP2, CASP10, CLCN4, CS, DCAF6, DIPK2B, DLAT, DLD, DPYS, EIF2S1, EPM2A, FH, FLI1, GDE1, GHITM, GOT2, GRSF1, IMMT, L2HGDH, LMOD3, LRPPRC, MAOB, MAPDA, MCCC2, MSRA, MTIF2, NCOA4, NDUFS1, NIPSNAP2, NNT, OPA1, PCMT1, PDHX, PRDX3, PRKCH, RYR2, SCARF1, SDHC, SLC25A12, STAU2, SUCLA2, SUCLG1, TAX1BP1, TOMM70, UBR3, UQCRC2, USP13, VDAC3, VWA8, WWP1
Column: Datasheet3.xlsx-Common_AF-Genes_share_between_two_or_more_target_genes_in_the_network_analysis

Genes (20): ATXN2, BBS9, BMP3, GLI2, GLIS3, HECTD4, INSR, MCPH1, MRPS6, NAV2, NBEAL1, NOS3, RIOK1, SERTAD2, SFRP1, SOX5, SYNDIG1, TAF1B, TOMM40, TRIB3
Column: Datasheet3.xlsx-Single_MI-GWAS_associated_genes_target_genes

Genes (110): ABCF2, ACBD5, ANK2, ANO5, ARFGEF2, ASB8, CAB39, CCT2, CCT6A, CCT8, CERS6, CHCHD3, CLCN4, COPS3, CS, CSNK2A1, CUL3, CYYR1, DCAF13, DCAF6, DIPK2B, DLAT, DLD, DSP, EFTUD2, EIF2S1, EIF4G1, EPM2A, FAM120A, FARSA, GART, GDE1, GHITM, HBS1L, HECTD1, IMMT, IMP4, IPO5, IPO7, KPNA3, KPNA4, KPNB1, L2HGDH, LMOD3, LRPPRC, LRRC59, MAOB, MAP3K20, MAPDA, MCCC2, MMADHC, MRPL3, MRTO4, MTIF2, NAA15, NCKAP1, NCOA4, NDUFS1, NIP7, NKIRAS1, NNT, NOC2L, NOP14, OPA1, PALMD, PCMT1, PDE4DIP, PNO1, POLR2B, PPP1R3A, PRDX3, PSMD14, PSME3, RAD23B, RAN, RCAN2, RPL7L1, RYR2, SCRN3, SDHC, SETD3, SLC25A12, SLC25A46, SLC41A1, STAU2, STRAP, SUCLA2, TAX1BP1, TOMM70, TTLL3, UBE2G1, UBE3A, UBQLN1, UBR3, UGP2, UQCRC2, USO1, USP13, USP9X, VDAC1, VDAC3, VPS37A, VTA1, VWA8, WWP1, YME1L1, ZFP91, ZFR, ZPR1, ZYG11B
Column: Datasheet3.xlsx-Single_MI-Genes_share_between_two_or_more_target_genes_in_the_network_analysis

Genes (7): FASTKD2, HBS1L, KPNA4, MMADHC, OPA1, TAX1BP1, TOMM70
Column: Datasheet3.xlsx-Recurrent_MI-Genes_share_between_two_or_more_target_genes_in_the_network_analysis

Genes (18): ANK2, CS, DCAF6, DLAT, DLD, EPM2A, GHITM, L2HGDH, NCOA4, NDUFS1, NNT, OPA1, PDHX, PRDX3, SDHC, SUCLA2, UBR3, VWA8
Column: Datasheet3.xlsx-Common_MI-Genes_share_between_two_or_more_target_genes_in_the_network_analysis

Paper: PMC11079265
